Gene lists read by software from the paper's tables and supplementary files (Rummagene). Names were converted to human gene symbols, whatever the organism studied; row order is not kept.

Genes (7): BARD1, GAPDH, HMGB2, MADD, SAT1, TARDBP, TUBB
Column: gkaf784_supplemental_file.pdf-5-Unnamed_0

Paper: PMC12350098
